Paper: PMC12905321
Gene lists read by software from the paper's tables and supplementary files (Rummagene). Names were converted to human gene symbols, whatever the organism studied; row order is not kept.

Column: 41598_2026_37363_MOESM2_ESM.docx-9-Unnamed_0
Genes (6): IL1B TNF IL10 IL1RN CCL2 IL6
